Gene lists read by software from the paper's tables and supplementary files (Rummagene). Names were converted to human gene symbols, whatever the organism studied; row order is not kept.

Genes (5): CXCL1, CXCL2, CXCL6, CXCL8, MPO
Column: cancers-13-01444.nxml--Unnamed_0

Paper: PMC8005085
